Gene lists read by software from the paper's tables and supplementary files (Rummagene). Names were converted to human gene symbols, whatever the organism studied; row order is not kept.

Genes (12): ATP5PF, F2, F5, CD1C, F8, F3, CD1D, F7, F10, F11, F9, CD1A
Column: 13071_2018_Article_2684.nxml--Primer_name
Caption: A single complete mt genome was sequenced to further confirm whether a cyst (~**2**)  Primers for amplification of seven overlapping DNA fragments and their positions in the mtDNA of Echinococcus (G10) isolate from Gansu, China, and four additional primer pairs used to amplify a region containing SNR. The positions of the primers are based on the mt genome sequence of E. canadensis (G10; AB745463)F1R1F2R2F3R3F4R4F5R5F6R6F7R7F8R8F9R9F10R10F11R11

Paper: PMC5845295
